Source: Rummagene, which extracts columns of genes from supplementary tables. Genes are given as human symbols even where the study used another organism, and not in the table's order.

Genes (148): ARMH1 EEF2 RPS9 SH3YL1 RPL18A RPL3 TNFSF8 RPS24 CCR7 PCED1B EEF1A1 RPL31 RPS19 RPL35A RPS6 NAA16 RPL39 NOP53 NDFIP1 RPL9 SATB1 TXK CD55 RPL37A BTF3 ITGA6 TPT1 RPL26 RPS25 RPL4 RPL13 THEMIS RPL36A LEPROTL1 PASK RPL7 CARS1 RPS23 APBA2 RPLP0 RPL8 RETREG1 RGS10 RHOH RPL38 SELL RPS18 RPS28 PRKCA APOO RPL29 RPS15 RCAN3 SCML1 RPL14 RPS4X RPS21 TGFBR2 NOSIP RPL5 ACTN1 NUCB2 RPS15A RPS2 RPLP2 RPL32 SERINC5 RPS27 RPL41 NELL2 TMEM123 EIF4B RPS13 RPS29 S100B RPS12 RPL13A RPS10 RPL27 PDE3B BCL2 RPL21 MAL C12orf57 RPL34 LRRN3 RBFOX2 RPL10 LYPD3 RPS27A MAML2 RPL11 BCL11B RPL22 RPS5 CD248 BACH2 EEF1B2 RPS3A IL7R RACK1 NT5E RPL36 RPL23A TRABD2A RPS16 CD8B RPL18 RPL10A FLT3LG LDLRAP1 KLRC4 EEF1G LDHB RPL19 CD27 RPL30 RPS14 RPL37 ABLIM1 CAMK4 RPL17 TCF7 TESPA1 PABPC1 RPS3 EIF3H RPL15 NACA RPL28 RPSA RPL24 PIK3IP1 RPL7A LEF1 RPS8 UQCRB ATP8A1 NPM1 RPLP1 RPL12 KLRK1 EPHX2 OXNAD1 GYPC EIF3E CD8A SARAF
Column: IMO2-3-e70106-s002.xlsx-S2-Table_S2_Genes_highly_expressed_in_naïve_CD8_T_cells_avg_log2FC_0_25

Genes (143): ATM BCAS4 CD3E TOB1 RSL1D1 FAM117B FBL SLC2A3 ANP32B DNAJB1 CLEC2D ARRDC2 RPL6 PPP1R2 DSEL DNAJB4 PPA1 RSL24D1 CCDC57 TOMM20 H4C3 TSPYL2 ALKBH7 SNED1 GPR155 EIF2A BEX4 DGKA MGAT4A STMN3 APBB1 RNF125 ZNF331 FAU SNRPN IMPDH2 RGCC YPEL5 NRCAM EEF1D NSMCE3 HINT1 LSR MYC TTC3 RPL23 C1QBP FKBP5 RPS7 RPL35 RPL27A GADD45A ATP5PO COMMD6 EIF3M SEPTIN6 GEM TMEM243 TAF4B SCML4 CA6 PDK1 ATF7IP2 APEX1 EIF2S3 MT-ND4L CD96 PHLDB3 RIC3 CD3D SIRPG UXT AK5 SMDT1 ZEB1 PDCD4 CYTIP FYB1 CLEC11A UBA52 ITK SFXN1 SLC16A10 ANXA2R RNF138 HSPE1 ANKRD37 NAP1L4 PRMT9 HSPD1 SF1 COX4I1 NOP58 EEIG1 S1PR1 ZNF10 CDKN1B SEC14L2 PSMA1 RUNX2 SOD1 BCAS2 IL6ST SUPT3H RPS20 PRMT2 HSP90AB1 STK17A MT1F ST13 COX7C DOCK10 BTG1 HNRNPA1 FAM153A CCT3 HSPB1 CMSS1 CCT4 HSPA8 SC5D GRAMD1A NSA2 RBL2 PIM2 LBH NR3C2 SNRPD2 ABTB3 FOXP1 FBXO32 USP11 RAPGEF6 G3BP2 PTPRK MLLT3 GPR18 ITPKB PRDX6 A1BG THEM4 MCUB RPS17
Column: IMO2-3-e70106-s002.xlsx-S2-Unnamed_5

Genes (131): LUC7L2 DUSP2 TIPARP MRPL18 YPEL5 JMY ARID5A NR4A2 DNAJB4 DHX36 HSPA5 RGS1 GIMAP5 CHD1 CHORDC1 CD27 TMC8 SF3B1 GEM AOAH OSER1 RNF138 DDX24 GADD45A GADD45B H2AX WSB1 HSPD1 GTF2B HIF1A ZBTB1 SERINC1 KRT10 MBP CCNT1 RSRC2 NFKBIZ BTG2 TCP1 TSPYL2 GNG2 CEMIP2 AZIN1 GABARAPL1 NFE2L2 YES1 YPEL3 CACYBP S100A8 LYPD3 H2AC6 ZFAND5 AREG CWF19L2 SNRPA1 CHMP1B HSPA1A DYNLL1 PPP1R15A SC5D SOCS1 CNOT6L NGRN PTGER4 ARPC5 ZFP36L1 PPP1CB ARRDC2 PPP1CA ZSWIM6 MARCKSL1 SERTAD1 JUN DNAJA1 CITED2 CLK1 ELL2 PHF3 RALGAPA1 HSPH1 HSPA6 BRD2 CREM SKIL IRF1 G3BP2 SELENOH RANBP2 PRMT9 RABGGTB STAT3 EIF4A3 MYLIP HSPA4 TENT5C RGS2 DNAJB6 ATP8A1 PCBP1 CMPK1 FAM177A1 HSPA1B PDE4B NR4A1 SGK1 SFPQ USP36 BCAS2 MTFP1 GIMAP4 VPS37B CCNH CKS2 ANKRD37 SCML1 TSC22D4 CSRNP1 NLRP1 ABTB3 CCT4 NSMCE3 ARIH1 IER2 PSMB10 PER1 DDIT3 SRSF2 H2AC25 GIMAP7 CYCS SIAH2
Column: IMO2-3-e70106-s002.xlsx-S3-Unnamed_9

Genes (509): PMVK SLBP COXFA4 SEC61G H1-10 CANX RPN1 ATP5PF PTTG1 MCM7 COPE MAD2L1 CORO1A GMPPB COBLL1 CLN6 NDUFC2 MZT2A VDAC1 TRIO PCLAF CDKN3 HIPK2 EZH2 SNRPB CSNK2B POU2AF1 PPA1 RRBP1 NUCKS1 SPCS1 SUMO1 CENPE PSME2 PRDX2 CKS1B UBE2S RNASEH2C CYC1 COX6C SPATS2 HMGB1 EAF2 TUBB PRDX3 TNFRSF17 BACC1 NDUFB6 FBXW7 NUCB2 ANP32B ATXN1 TMEM156 COX8A TMEM109 H3C2 ABCB9 SETBP1 IDH2 PPP1CA CENPH UBE2C ASF1B FNDC3B DENND1B TXNDC5 SLC25A5 BLOC1S1 SRP72 DEK MAD2L2 TK1 NDUFV2 UQCC2 RPS27L DBI SSR4 SND1 NSD2 MLEC BCL2L11 SNRPD3 YWHAQ ANKRD28 MDH2 H2AC14 OSBPL3 DHFR CDCA7 RPA3 DNMT1 CENPU NME2 PSMB2 HMGA1 TXNL4A KDELR1 CD59 HNRNPR NCOA3 COPS3 PSMB3 EIF5A CCNB2 LSM5 PRELID1 NCAPG2 SEM1 SMC3 HPRT1 ZBP1 GZMA KIF22 CLIC1 LGALS1 MRPS24 SKA2 TAP1 LMAN2 NDUFA7 IFI35 H1-2 UBE2J1 SNRPD1 FKBP11 MAN1A1 LDHA CENPM CHEK1 HDLBP UQCR10 CBX3 CISD2 NDUFB8 SNRPC RANBP1 HMGN1 PRDX5 NDUFB9 TXN ACTB PKMYT1 SEC11C P4HB ATOX1 ITGB7 GSTP1 DTYMK CDC6 STOML2 HNRNPF CENPN H2AC13 IGFBP7 LMAN1 IER3IP1 ENO1 SMC1A GAPDH PSMB9 HINT2 UQCRC1 ZWINT EBP UQCRH SNRPE H4C3 PSMD8 ROMO1 ARPC5L DDX39A HSP90B1 TMEM106C IFI16 TMPO PLAAT2 NDUFB10 CRIP1 CALM3 MRPL52 CDCA5 WWOX GTF3C6 CKS2 PPIB MDH1 IFT25 RAD21 KNL1 SSRP1 PSMB8 MT2A NDUFA1 HMGB2 TXNDC11 PSMA5 DENND5B GTSE1 MRPL37 H2AZ2 MCM6 AURKAIP1 SEC61B APOBEC3C NUDT21 MTDH ILF2 CBX5 PSMB10 SELENOH YBX1 C12orf75 TMBIM6 NUSAP1 PSMA2 SELENOS ANAPC11 JPT1 PSMB6 GNG5 DNAJC9 VIM CXXC5 NDUFA2 SPCS3 PGAM1 CENPX SRM FANCI NDUFAB1 CRELD2 NDUFS6 PLCG2 PPIA ITGB1 SUB1 MZT2B UBE2T SPCS2 PDIA6 RER1 SEL1L3 TMED9 BANF1 ATP5F1C RNASEH2B PSMA6 FABP5 CD38 SET NDUFA11 MYDGF DUT C11orf98 PSMA3 RRM1 COX6B1 CDC45 GAB1 HNRNPAB MRPS15 TYMS MCM2 KCNQ5 NAA38 ASPM RALY DNAJB11 CDK4 MRPS12 SDF2L1 TXNDC17 SMC2 ERH CHCHD2 NHP2 MCM4 MZB1 DPM2 FDPS NDUFA6 GGH SNRPG ADRM1 SAE1 ABRACL ATP5F1A HAUS1 NDUFA13 ANXA5 ATAD2 SMARCB1 ERLEC1 NDUFB2 H1-3 CXCR3 TOMM5 NDUFB4 POLR2L PFN1 MIF SIVA1 PSMD14 PDIA3 CDK1 TUFM ANXA2 MCM5 UFD1 RAN NASP SLC25A3 PAICS TMEM208 RAC2 OSTC ZNF706 CCT5 TIMELESS NUDT5 CLSPN MYCBP VOPP1 TUBB4B PRDM1 TFDP1 HM13 MANF HELLS XBP1 POMP CENPW COTL1 PARP1 PHPT1 MYBL2 COX5A H1-5 AQP3 UBE2A PTMA NHERF1 UBE2G1 ARPC5 BAZ1B NDUFB3 PHB1 CENPF MKI67 FUT8 HNRNPD TOP2A TNFRSF13B ATP5MC1 HNRNPA3 H2AC17 H1-4 LSM7 MRPS34 LRRC59 FEN1 MCM3 IRF4 MRPL23 SEC61A1 DNM2 H2AX ATP5MG CCNA2 DCTPP1 PA2G4 COX6A1 ATP5F1B MRPL51 DERL3 MTHFD2 DNAJC1 TOR3A SNRNP25 ANP32E MRPL12 CEP128 RBBP7 LIME1 SLAMF7 CENPP PARK7 PSMA7 APOBEC3G SLC1A4 PSMC3 PRDX4 SLIRP LIG1 CCDC167 CDK2AP2 TROAP DYNC2I2 BUB3 RNASEH2A KIFC1 SRSF9 IFI27L1 DTL MACROH2A1 WDR76 PSMA4 WDR1 GNG7 XRCC5 CLTA C1QBP YWHAE CDK14 ACTG1 LMNB1 NDUFB11 SRP9 COX7B TUBA1B PCNA NDUFS8 KDELR2 LSM2 LSM4 CARHSP1 CNN2 JCHAIN SRSF3 MRPL28 PEBP1 HNRNPA2B1 GGCT SNRPF SEC24D CHAF1A ACOT7 HSPA5 STMN1 POP7 TIMM8B CALR SMC4 COX7A2 PRDX1 SEC13 MYO1D UQCRQ PPM1G NME1 BIRC5 PHF19 ITM2C CD27 DDOST ATP5MC3 CLPTM1L ISOC2 TP53INP1 RAD51AP1 RPN2 GMNN USP1 DCTN3 H2AZ1 CDT1 RBBP4 CD99 TPI1 TPX2 BSG TP63 DCPS PSMB1 TCF19 GLCCI1 UNG RBX1 LSM3 SHMT2 RABAC1 HMGB3 FKBP2 NDUFB7 ATP5MF PDIA4 PDCD5 MYL6 UBE2L3 PSMC4 CPNE5 ISG20 EIF2S2 RRM2 DAD1 CFL1 HMGN2 PPP4C GINS2 ARPC2 TMEM258 ARL6IP1 NUDT1 UHRF1 SSR3 NCAPH CDKN2A GZMB CDC20
Column: IMO2-3-e70106-s002.xlsx-S5-Table_S5_Genes_highly_expressed_in_CTLA-4_CD8_Inhibitory

Genes (514): CDCA8 ACTN4 EXOSC9 SSR1 GADD45GIP1 RNF181 CLPP HSD17B10 MTCH2 E2F2 SUPT16H FN3KRP TCEA1 LAP3 PAFAH1B3 PPIH BCL2L12 ALG5 HERC2 H3C3 CCT8 HDDC2 ESR1 NUP210 RPLP0 ARPC1B MRPS7 TUBG1 BRIP1 PKM MTX1 DDB1 AURKB PXMP2 RCC2 PSIP1 MRPL4 GNAS DYNLL1 TRAPPC2L ACADVL MYL6B ELOC RBBP8 NDUFC1 POP4 CMC2 DERL1 KPNA2 SAC3D1 POLD1 COMMD3 CADM1 TIMM10 TMED2 EIF4A3 EIF5B DSTN RAB30 ATP5IF1 PSMC2 BAK1 NCAPH2 NDUFA8 TEDC1 OXCT1 APOBEC3B KIF20B CCR10 CTSC EML6 BRCA1 PSMD9 LMNB2 SSBP1 GMDS SF3B2 ACP1 SELENOT ANXA6 UBXN4 PSMD1 POLA1 CHMP4B SCFD1 SERF2 H3-3A WDR83OS EXOSC8 COMTD1 BST2 BARD1 TRAM1 SRP14 RFC5 GNLY REEP5 TRNAU1AP DNAJC3 TMED10 HACD3 PPP5C SUCLG1 MRPL16 RBM17 PSME1 HDAC1 GUSB RFC4 GPI POLR3K ZDHHC12 MRPL14 SLC44A1 ARPC4 MND1 MMADHC NTAN1 LRR1 FIBP GORASP2 PSMD7 ZNF367 CHMP2A ACAT2 NDUFB1 ERGIC3 GLO1 HOPX PHB2 NRM FKBP1A CCDC34 HYOU1 NAXE YWHAH HJURP TESC KLF13 SLC39A7 CCNE2 SRPK1 HERPUD1 EIF4H CSRP1 MRPS33 TUBA1C HAT1 DPP3 CCT2 CD320 PLPP5 ARFGAP3 MT1E UBE2N CTNNAL1 CISD1 DAZAP1 LAGE3 RUVBL2 ITGB3BP PFDN6 UBA1 SCAND1 CKAP2L ANAPC5 TMSB10 EIF2AK3 ACTR3 SLC25A39 RAB1B FOXM1 BRCA2 RNPS1 NOP58 SRSF10 VDAC3 POLD3 YKT6 TPGS2 TIMCC PDZD11 NUCLEOLIN KRTCAP2 RCC1 TRMT112 MRPL13 NIBAN1 E2F1 NONO RHEX DONSON GMPS CACYBP EIF4A1 HADH SARNP SMS ATP5MJ AKR1B1 CDC123 COX5B ERC1 POLR2J CKLF GLRX5 LAMTOR2 USP48 CDCA4 NDUFAF3 YIF1B TOX DECR1 HIRIP3 TIMM17B GLRX3 MESD AKR7A2 MCUR1 DHRS4L2 SLC1A5 ZNHIT1 SLC25A11 YEATS4 DSN1 CNPY2 ATP5F1D MRPL22 RAPGEF1 RPL26L1 NUF2 NUDC MPG XRCC6 GPS1 CKAP5 STT3A CHAF1B MCM10 MRPS11 PSMC5 BAX SNRPA IBTK ETFB SAR1B HNRNPC NFATC2IP SHCBP1 EIF3A SDF4 FBXO5 JSRP1 TIFA MRPS14 VMA21 RACGAP1 TSLIG1 PBRM1 TMX1 CENPS CCT7 HNRNPM CCDC124 ITPR2 PRF1 PCBD1 OSBPL10 MEF2C TMED3 HMMR CLIC4 CENPA MEA1 PALM2AKAP2 PSMD3 NCAPD2 MIS18BP1 UBR7 NCAPG MRPL41 RASGRP3 RPS19BP1 CCDC28B PPP1CC SNAPIN PLK1 RPL39L MZT1 SIL1 AHCY DDX11 ARHGAP42 PRC1 NDUFS3 RAD51 TOP6BL DUSP5 POLR2E UBE2I CHCHD1 ZNRD2 LBR LRPAP1 CAPZB PSMB7 NDUFV1 SEMA4A H2AC20 PRPS2 SKA3 FH NABP2 DNPH1 SERBP1 SYVN1 ZCRB1 COMMD4 SLC38A5 PIM2 B4GALT3 NDUFS2 MELK SPC25 UBL5 TMCO1 MPDU1 MTHFD1 FDX1 IFI27L2 RTRAF COA3 FKBP3 PSMD13 RPA2 STARD7 CNP SASH3 GEMIN7 CALM1 MRPL58 TALDO1 ESCO2 SRPRB CDK2 RAD51C ACYP1 EIF2S1 COPS9 CDCA3 PSMG2 FAF1 TMEM256 RPL22L1 CDV3 FAM111B CISD3 ANP32A ST6GALNAC4 ACAA2 SUZ12 VBP1 AKR1A1 ATP5ME RECQL NCAPD3 TMEM167A ARF4 KRT10 COX16 DIAPH3 CDC7 TRAPPC1 MRPS18C TWF2 BRI3BP ZNF593 MICOS10 PFKL MRPS6 SOS1 CYBA LMO4 KHSRP SF3B5 ELAVL1 HAUS4 NOP56 VPS25 HSH2D TPM4 LAIR2 PDXK NUTF2 LCP1 MPST RFC1 DCXR CCT6A TOPBP1 TENT5C SNF8 ARPP19 RABL6 NDUFA12 POLD2 MPC2 SNU13 NDUFS7 H2AC12 SPN RHEB STAG1 PIP5K1B RBL1 UQCRFS1 TSEN15 PTBP1 MRPL57 SSNA1 NUCB1 PSMD11 BLNK COPZ1 CIAO2B ITGB1BP1 ARL6IP6 VCP BOLA3 ELOB IMPDH2 COPB2 FNDC3A FTSJ1 NDC80 ADA EDEM1 OAS1 DNAJC8 TPD52 EDEM2 GHITM SF3B4 ATAD5 SRSF2 ATP5PB SNRNP40 CD79A KIF11 GPAA1 UBR5 EPRS1 GALNT2 CD70 CCNB1 RMI2 COX17 XRN1 WASHC3 MAGOH ITGAE PSMG1 CHPF DLGAP5 SEC14L1 MFF PRPF19 ARHGDIA SNX5 UCP2 ECI1 SH2D1A ADAM19 GPRC5D SUMO2 NOP10 ISG15 ORC6 MRPL11 AK2 CCDC50 ANAPC15 SRP19 NAA10 CIAO2A AP2S1 PRKDC PRMT1 LSP1 SHMT1 SLC35B1 VRK1 SF3B6 GET3 CENPK MRPL27 EWSR1 DNAJC15 TIMM17A PREB ECH1 MRPS16 NDUFA9 MCTS1 PAQR4 CLDND1 TMEM160 GUK1 PRIM2 RFC2 EIF3I KIF15 MRPL34 ATAD3A
Column: IMO2-3-e70106-s002.xlsx-S5-Unnamed_5

Genes (134): GZMK HOPX GNLY CTSW GATA3 NFATC2 XCL2 EIF3G LY6E CD247 TPST2 DUSP2 CST7 ATP8B4 AREG UBE2F AKNA RNF125 CD7 HSH2D FOSL2 BST2 CAPG ZFP36L2 PPP1R15A CD2 TNFRSF11A BACC1 APMAP CNOT2 PPP1R9A CARD11 STK17A MAP3K8 PLCG2 SEC11A MCTP2 ARL4C TGFB1 IL12RB2 ARPC5L NR4A2 B3GNT7 IRF1 GZMB IFITM2 GZMA ACTN4 XCL1 CDC42SE1 KLRK1 MVD ARAP2 CBLB NCR3 ZNF600 NCR1 SLC38A1 PRF1 SH2D1B NT5C ZFP36 H3-3B BHLHE40 SAMD3 CLDND1 PAXX KIR2DL4 IGFBP4 ZMAT4 IL18R1 PARP8 SPTSSB ITGAM KLRC1 CD300A REL FCER1G NKG7 GPR65 TXK KLRF1 IL2RB EFHD2 CAPN12 APOBEC3G ICAM1 PLAC8 CMC1 TNFRSF18 SYTL3 HCST MATK ID2 ADGRE5 CRIP1 NARF JAK1 GSN NFKBIA TBX21 PTGDR KLRC2 KLRC3 RAMP1 NCALD CXXC5 TYROBP RUNX3 AGK SELL KLRB1 IFITM1 TMIGD2 CHST12 CLIC3 ARHGAP9 NCAM1 KLRD1 IFITM3 ARF6 MAFF CD63 IL18RAP IER2 LITAF FES ABHD2 GADD45B RIN3 IGFBP7 SOX4 SRGN RHOC
Column: IMO2-3-e70106-s002.xlsx-S6-Table_S6_Genes_highly_expressed_in_TRDC_γδ_T_cells

Genes (433): EEIG1 DISC1 RASGRP1 CERS6 AEBP2 TSPAN5 PRDM2 PRRC2B NSMCE2 MAPKAPK2 MAN1C1 EHMT1 EP300 ANKRD36B DICER1 STAMBPL1 FLNB PBX3 ATG16L1 GSK3B NLRP1 YTHDF3 DIS3L2 LRRC8C METTL15 EZH2 QKI NAMPT LARP4B MTMR1 CLASP2 FBRSL1 EPS15 STK24 AATF SMG6 ARHGAP10 GATAD2A LRRC8B PHF8 TRRAP EPC1 ZFAND2A ITPR1 ASCC3 MAP3K4 DIP2A AGO2 SLC7A5 IQSEC1 RPS6KA5 DNAJA4 UBE4B DLG1 SENP6 CEP95 PPARD TANC2 PDS5B GATAD2B ERCC6L2 SNX13 ULK4 TTN HECTD4 FBXW4 NR2C2 UBASH3B RHOH DMTF1 ALMS1 FBXO33 MT-ND4L SIAH2 KMT2A STAT5B RGS2 REV3L MT-CYB CCNL1 ABL2 CDC73 FARS2 FOSL2 SLC38A2 POLR3E MT-CO1 IP6K1 FAM110A TTC21B ABHD17B CNOT4 PPP1R12B MT-ATP6 NSD3 AMBRA1 GLUD1 MACO1 FAM193A TOP1 PARP4 BCR TULP4 NR4A3 MDM4 APBA2 BRWD3 ZZEF1 KDM5A SCFD2 RASSF3 TAPT1 ZCCHC2 YAF2 EPG5 ATOSA IER5 STRN3 RPTOR VPS54 LCOR OTULIN USP7 RBM5 CPEB2 OSBPL3 PDZD8 TSHZ1 VPS13C RAPGEF1 MED23 ARK2N SLC9A9 ERO1B PIK3C2A MT-ND4 MCUB ZRANB1 BTAF1 STIM2 SH3KBP1 CARD11 DDX6 PIP5K1A MED13 SKI SLMAP STAG2 SLC25A26 FNDC3A PEAK1 OXSR1 RAB3GAP2 UBE3C UBR4 YTHDC1 CDK5RAP2 NR1D2 AP1G1 LRCH3 CTDSPL2 PDGFD CRTC3 THADA RBM6 FAAH2 BRD1 SPAG9 ZNF148 NUFIP2 SCAF11 MT-ND1 SNX25 CEP128 SVIL HERC3 PREX1 PPIG ZFC3H1 MTR ADAM19 ABI1 XKR6 SLC39A11 ROCK1 NBAS RC3H1 MT-ND3 ATP2A2 ATP11C MYLIP PCCA RIC1 AGO3 ATP2B1 NUP153 GTPBP1 ZNF10 RELL1 MED14 R3HDM2 PIK3CA ATP2C1 GIGYF2 TYW1 MT-ATP8 MTDH TMEM135 WWP1 CSNK1A1 FUT8 HERC4 INTS6L TNFAIP3 OXCT1 DENND6A EFR3A MARK3 BPTF KDM7A FUS MT-ND5 SMARCC1 TCF25 NABP1 SMAD3 DOCK11 SUCO PI4KA LEMD3 CD6 CLIP4 ZNRF2 ITFG1 USP25 TRA2A TAOK1 TLK2 FOXO3 UBAP2 FAM169A DIP2B IGF2R CDYL RELCH ATG2B DENND1A PRKN AHCTF1 PTBP2 GOLGA4 RAD21 ZNF831 FAM222B EIF4G3 NOL4L WASF2 FBXO34 UBE2K SFI1 RNF103 RASA1 HIPK1 LMBR1 RALGAPB PSMA1 VPS8 ZNF451 CDR2 RABGAP1 TBC1D15 TIAM2 ELP1 AQR RBM26 FHIP2A WDPCP MNAT1 TRPC4AP KLHL24 PTPN4 AP3B1 NRF1 CENPC PDS5A NSD2 ZNF638 EPHA4 MT-ND2 PDE8A MPP7 SP4 HECTD1 CD47 ADNP RNF216 HS2ST1 AKAP9 CEP192 NPIPB4 TXNDC16 VPS13A PHF21A TMEM63A SLC2A3 CD226 BRD10 AFF1 FNIP1 KIF21B KAT2B ASAP1 LMTK2 DTNB MBTD1 MAPK14 FER MAP2K4 IKZF2 VWA8 RASSF5 FOXK2 MADD PDCD4 GOLGA8B PCM1 XPR1 NPIPB5 GLG1 SGMS1 DYNC1H1 MT-CO2 ABCA5 PHTF2 HSPE1 RREB1 ANKIB1 BTRC INO80D WDR70 FAM13B ABHD2 UBR3 IL6ST TAGAP UHRF2 SLC20A2 RNF144A MT-CO3 PPP4R3A SON RNF149 TASOR2 CTNNB1 VPS53 DOP1A TRAPPC10 FBXL20 UBE2H DHX9 ATR TRPM7 N4BP2L2 TMC8 OPA1 NEK1 NDEL1 SIRT1 HERC2 MAP4K5 SENP7 PRKAR2A RBM39 SMURF2 LRCH1 PGD CRY1 ZNF609 MIB1 FAM120B UST TRAF3 RSRC2 ADNP2 RFX7 NFATC3 SIDT1 KIF13B CSNK1G1 N4BP1 RANBP9 TENT4B GALNT10 PRRC2C PIK3CD SND1 FMN1 MYO9B HSP90AB1 MDN1 POU2F1 TOM1L2 PCNX2 SUSD6 NFAT5 UBE2O BMAL1 RASGRF2 IRS2 EZR EXOC6B BICDL1 TVP23C TRIM33 RAB21 COMMD10 HERPUD2 ZNF33A RNGTT USP48 AP3M2 CCDC88C SMURF1 ZDHHC20 SFMBT1 ERC1 CELF1 NSF MIGA1 ANKRD36 TCF20 IL21R TENT4A
Column: IMO2-3-e70106-s002.xlsx-S9-Unnamed_5

Genes (114): SQSTM1 EIF5 ABHD3 REL CD55 ZSWIM6 RYBP ZNF331 MYLIP DYNC1H1 PDE7A ARID4B PRKCA ARRDC2 HNRNPH1 IL21R GLS DUSP2 ATP8A1 IER2 CCT4 NR4A1 ESYT2 ELOVL5 CACYBP SFPQ HSPH1 HSPE1 SERPINB9 GADD45B POLR2A PNRC1 DUSP1 TSC22D3 TENT4B STK17A CLK1 NABP1 CMSS1 JMY JUN ARIH1 YPEL5 NOP58 PDCD4 NFKB1 PPP1R15A SRSF7 SKIL HSPA4 DYRK1A FAM177A1 RASGEF1B CREM DNAJB6 KDM6B SKI AZIN1 NFKBIA HSPA8 RANBP2 NR4A2 AREG PER1 TSC22D2 ELL2 INTS6 CHD2 HSPB1 GPBP1 PPP1CB HSP90AB1 AHSA1 TSPYL2 TRA2B RBM38 ANKRD37 HSP90AA1 ITPKB UBE2D3 DNAJA1 STIP1 PRMT9 VPS37B JUND ZC3HAV1 TMC8 DNAJB1 BCAS2 HSPA6 BACH2 H2AC6 S100A9 RASA3 USP36 PTGES3 HSPD1 TCP1 MRPL18 SLC38A1 SON RALGAPA1 HSPA1A NUP98 TNFAIP3 BTG2 PPP1R2 BRD2 RELB CHD1 HSPA1B CHORDC1 TOP1 JOSD1
Column: IMO2-3-e70106-s002.xlsx-S10-Unnamed_9

Genes (18): MCUB BACH2 ARPC5 CD8B RIC3 CD27 S100A9 GIMAP7 UQCR10 SOD1 PSMB10 ATP6V0E1 BCL2 YPEL3 GIMAP4 PRDX6 CCR7 TAF4B
Column: IMO2-3-e70106-s002.xlsx-S12-Table_S12_Feature_gene_sets_of_four_SjS-associated_cell_subpopulations

Genes (22): SH2D1B GIMAP1 DYNLT1 PARP1 HLA-DPA1 HCLS1 ZBP1 PSME2 APRT CSTB UQCR10 PSMB8 FES EFHD2 XCL1 PSMB10 GIMAP4 HLA-DPB1 LCK SLFN5 BST2 PLCG2
Column: IMO2-3-e70106-s002.xlsx-S12-Unnamed_1

Genes (18): ATP10D FBXL3 CDYL KAT2B TAGAP RNF24 MAP4K4 TIAM2 BACH2 DEF6 RNF213 RNF144A CREBBP TNFAIP3 ARHGAP15 PIK3CA SMCHD1 NUP98
Column: IMO2-3-e70106-s002.xlsx-S12-Unnamed_2

Genes (20): TYMS PARP1 RRM2 TNFRSF17 PDCD6 NDUFV2 NDUFB6 S100A4 FDX1 UQCR10 NDUFA7 ISG15 DERL3 NDUFB3 LYZ HLA-DRB1 NDUFA12 NDUFA6 BIRC5 POU2AF1
Column: IMO2-3-e70106-s002.xlsx-S12-Unnamed_3

Genes (7): GIMAP4 LCK PSMB8 HCLS1 UQCR10 CD27 GAPDH
Column: IMO2-3-e70106-s002.xlsx-S17-Table_S17_Sequences_of_primers_used_in_the_PCR_method

Paper: PMC13674423
